Paper: PMC12013442
Gene lists read by software from the paper's tables and supplementary files (Rummagene). Names were converted to human gene symbols, whatever the organism studied; row order is not kept.

Column: KAUP_A_2440846_SM9294.docx-0-Table_S1_BPLF1-interacting_proteins_identified_by_tandem_mass_spectrometry_1
Genes (33): EIF4H, EIF3K, RPS5, RPL26, RPS11, GFM2, EIF2B4, UFL1, RPN1, OSTC, EEF1D, EIF5, RPL31, EIF4G1, SRP14, EIF2A, ELP3, VCP, EIF3A, RPLP2, EMC1, SEC23A, EIF4G2, RPL36, SEC63, SEC13, EIF3C, RPL19, RPS24, SRP72, RPS17, SRPRB, ZNF598
